Paper: PMC2920075
Source: Rummagene, which extracts columns of genes from supplementary tables. Genes are given as human symbols even where the study used another organism, and not in the table's order.

Column: tpj201035x16.xls-Frequent_TFs_-_in_objects-A; tpj201035x16.xls-Frequent_TFs_-_in-A
Caption: Click here for additional data file
Genes (38): ZNF143, REXO4, RUNX2, HOXC6, VDR, KDM5B, SOX15, JUN, LBX1, CLOCK, RXRA, MBD2, EBF1, ZNF76, RORA, HOXD13, HIF1A, NFE2L3, TWIST1, NR1I2, IRX5, NANOG, E2F3, ERF, MAZ, BRD8, STAT5A, TCF3, MYC, MAFG, E2F2, NR2C2, DBP, TFAP2B, GFI1, IRX3, PAX5, STAT5B

Column: tpj201035x16.xls-Frequent_TFs_-_in_objects-B; tpj201035x16.xls-Frequent_TFs_-_in-B
Caption: Click here for additional data file
Genes (10): KLF5, MEF2A, HMX2, SOX10, SP3, CHD8, RORA, POU4F3, SP1, BARHL1

Column: tpj201035x16.xls-Frequent_TFs_-_in_objects-C; tpj201035x16.xls-Frequent_TFs_-_in-C
Caption: Click here for additional data file
Genes (149): HBP1, NFIA, RUNX2, NR4A1, ETV4, BMAL1, TWIST1, HOXD3, TFE3, KLF9, FOXO3, VDR, WT1, NANOG, CREB1, AHR, SNAI1, HIVEP2, NFIL3, KLF6, NFYB, MITF, TFAM, SMAD4, MYF5, HOXA9, HES1, STAT5B, SOX18, E2F1, STAT1, SOX12, SIX1, FOXP4, MYC, IRF1, E2F3, HOXB3, NR1H4, ZHX1, HEY1, NR0B2, KLF4, NFYA, USF2, SMAD3, ARHGAP24, E2F6, MLX, ESRRB, E2F4, HOXD12, ERF, YY1, PPARA, GTF2IRD1, CBFA2T2, NR3C2, POU2F2, E2F5, SP3, MNT, ZFP36L2, ENO1, TCF20, NR5A2, EGR3, MEIS1, SOX14, HSF1, PKNOX1, GFI1, HOXB7, DMTF1, TGIF2, NAB2, OVOL1, IRF5, TBX2, CNBP, SRF, USF1, PURB, YBX1, GATA1, HOXB9, YBX3, LZTR1, FUBP3, SIX4, ZNF148, UBTF, PPARG, RXRB, BHLHE41, CREBL2, MBD1, DLX1, TCF12, TCF4, TFAP2B, HIF1A, STAT5A, ETS1, TRIM25, UBP1, HOXA1, HOXD10, RNF4, PROX1, HOXB4, KLF16, RXRA, NAB1, FOXM1, ARNT, FOXO1, SMAD5, EGR1, MTA1, JUN, STAT3, SP1, NR1I2, DBP, TWIST2, PML, NFYC, ZIC1, MEIS2, HIC2, RORA, MYCL, TRA2B, NRF1, HOXA2, IRF2, PAX4, CLOCK, LMO4, LMX1B, SMAD1, MYOG, ETS2, MSL3, IRF4, ETV3, HOXA5, FLI1

Column: tpj201035x16.xls-Frequent_TFs_-_in_objects-D; tpj201035x16.xls-Frequent_TFs_-_in-D
Caption: Click here for additional data file
Genes (115): NR4A2, PPARG, SOX9, POU4F2, E2F4, ETS2, FOXC2, LMO1, JUN, E2F7, RARB, MYOG, PROP1, RUNX2, MTA1, HOXD13, CREB3L2, NR1H4, FOXC1, SMAD4, REXO4, ZNF217, KLF9, TRIM25, SMAD1, JDP2, USF1, ARNT, MYC, NPAT, STAT5B, ESRRA, FOXG1, SIX1, WT1, GTF2I, FOXM1, GATA1, ETV4, FOXO3, TFDP3, HOXC5, HOXB13, SNAI2, NR0B2, TGIF2, ZNF140, TCF3, EGR3, BARX2, SP1, SMAD3, KLF6, NR5A2, TRERF1, OLIG2, SOX5, SP3, ZBTB18, STAT5A, PPARA, PAX2, TEAD2, GBX2, TBX21, CREB3L1, TBX3, TBP, UBTF, KLF3, HOXA5, EGR1, NFIC, HBP1, TEAD1, YBX3, NR4A1, E2F1, ESR2, BTG2, LMO4, SUPT6H, TCF20, LMX1A, DMTF1, AHR, SNAI1, XBP1, TBX1, E2F6, HOXA10, CTCFL, CREB1, FOXO1, NRF1, HEY2, DACH1, RXRA, CITED1, E2F8, HES6, BRD8, KLF5, SOX3, ELF3, STAT3, NPAS2, SMAD2, SOX6, TRA2B, AHRR, HOXB7, NR0B1, NR1I2, RARA

Column: tpj201035x16.xls-Frequent_TFs_-_in_objects-E; tpj201035x16.xls-Frequent_TFs_-_in-E
Caption: Click here for additional data file
Genes (170): TFCP2, ONECUT2, FOXO3, GTF2I, ESR2, HOXB7, NR1H4, EGR1, LMO1, TGIF2, ELF3, NR1I2, LRRFIP1, MAFG, MYOD1, NR0B2, FOXO1, ESRRA, HES6, KLF3, TCF20, ZNF148, NRF1, XBP1, PAX5, TBX1, WT1, NR3C2, POU4F3, FOXJ1, POU2F2, NPAS2, HOXD13, SMAD1, E2F6, KLF4, JUN, KLF5, SOX3, MEIS2, FOXP3, LMO4, STAT3, CREB3L1, HSF1, STAT5A, USF1, SIX4, ONECUT1, ETV4, BRD8, NFIC, SP1, HOXA10, TCF3, GATA1, NR5A2, FOXP4, E2F1, HIF1A, AHR, SIX1, BRWD1, SIX2, TEAD1, VDR, PHOX2B, HOXB13, STAT1, USF2, RXRA, CTCFL, ZNF217, MYT1, LMX1A, LHX5, PAX6, GTF3A, HOXD4, CUX2, BTG2, PPARG, FEV, SP4, HOXA2, SRF, ESRRG, KLF9, RARB, MEIS1, CITED1, SNAI2, BACH1, TFEC, SIM2, PROP1, CREB1, SMAD3, KLF13, SOX5, CTCF, ZBTB18, TBX5, TBP, ATOH1, JDP2, SP3, CDX2, EHF, TBX21, LHX1, YBX1, EGR3, SOX9, POU4F2, TBX2, POU2AF1, TLX1, MYOG, TEAD2, TRIM25, SPIB, HAND2, LHX3, BHLHA15, STAT5B, CREB3L3, DACH1, CREB3L2, SNAI1, HEY2, STAT6, ESRRB, FOXM1, HOXB2, RARA, MYC, ARNT, HOXB8, SMAD4, HOXC5, OVOL1, YY1, NR0B1, SUPT6H, PAX2, TRA2B, ZNF140, ZBTB24, GBX2, MBD2, MTA1, FOXC1, RUNX2, TBX3, AHRR, HOXB1, FOXG1, HOXD11, OLIG2, KLF6, PPARA, BARX2, E2F4, REXO4, NFIB, GCFC2, ZFHX3, NR4A1, HBP1

Column: tpj201035x16.xls-Frequent_TFs_-_in_objects-F; tpj201035x16.xls-Frequent_TFs_-_in-F
Caption: Click here for additional data file
Genes (21): NFYA, E2F1, E2F3, YY1, SOX7, LZTS1, E2F4, FOXM1, TEAD1, RUNX2, TLX1, CREB1, PML, DRAP1, E2F5, E2F2, NFIA, E2F6, NFIB, NFYB, MYC

Column: tpj201035x16.xls-Frequent_TFs_-_in_objects-G; tpj201035x16.xls-Frequent_TFs_-_in-G
Caption: Click here for additional data file
Genes (25): BTG2, CD81, LZTS1, TM4SF5, CD47, NFYB, SP1, DRAP1, E2F2, MYC, PROX1, FOXM1, EGR1, SATB2, E2F3, CTCF, POU2F2, E2F6, E2F1, E2F4, NFYA, TLR7, IL7R, CSF2RA, DACH1

Column: tpj201035x16.xls-Frequent_TFs_-_in_objects-H; tpj201035x16.xls-Frequent_TFs_-_in-H
Caption: Click here for additional data file
Genes (10): HOXA3, HOXB3, HOXB7, HOXA1, TBX3, ONECUT1, PCGF6, TEAD3, MITF, SOX17

Column: tpj201035x16.xls-Frequent_TFs_-_in_objects-I; tpj201035x16.xls-Frequent_TFs_-_in-I
Caption: Click here for additional data file
Genes (8): FOXC2, NR0B1, FOXC1, REST, KLF6, DLX6, WT1, HSF1

Column: tpj201035x16.xls-Frequent_TFs_-_in_objects-J; tpj201035x16.xls-Frequent_TFs_-_in-J
Caption: Click here for additional data file
Genes (83): TWIST1, TBX20, SCML2, MEIS1, MBD2, MITF, LZTR1, ETV4, ARHGAP24, SPI1, ZNF217, KLF6, E2F1, STAT6, STAT3, IRF5, FOXP3, SPIB, MYNN, HES1, WT1, IRF1, YY1, PHOX2A, HSF1, E2F6, MBD1, POU2AF1, FUBP3, EGR3, MYC, NKX2-1, VDR, POU2F2, SOX12, PAX5, GATA1, SMAD1, REST, TBX21, CITED2, HIF1A, USF1, E2F4, CREB1, PHOX2B, AHR, HOXA5, SNAI1, EGR1, EPAS1, EBF1, IRF4, ETS1, RUNX2, HSF2, MTA1, TCF12, DLX1, STAT1, STAT5B, PAX4, SMAD4, PTF1A, MSL3, FOXM1, IRF2, ZEB1, SMAD2, RUNX1T1, FOXP4, BTG2, IRF8, E2F2, DBP, SP1, TCF3, MNT, JUN, SOX10, ELF1, ENO1, HOXD13

Column: tpj201035x16.xls-Frequent_TFs_-_in_objects-K; tpj201035x16.xls-Frequent_TFs_-_in-K
Caption: Click here for additional data file
Genes (56): TBP, E2F1, PPARG, PHOX2A, HOXD3, JUN, E2F8, ARHGAP24, E2F5, SP3, ZNF143, SMAD4, E2F7, PHOX2B, NANOG, SPZ1, REST, TAF1C, FOXM1, TCF3, NFYA, KLF5, SMAD2, STAT3, FOXO1, MESP1, BTG2, E2F6, FOXO3, TFDP3, E2F2, BMAL2, KLF7, NFIB, MYC, NPAT, WT1, E2F4, LZTS1, E2F3, HES1, NFYB, YBX3, YBX1, ZEB1, SP4, STAT5A, NKX2-1, POU4F1, ZNF443, PML, ARID3A, FOXC2, DMTF1, ZFP36L2, TUB

Column: tpj201035x16.xls-Frequent_TFs_-_in_objects-L; tpj201035x16.xls-Frequent_TFs_-_in-L
Caption: Click here for additional data file
Genes (10): PBX1, ETS1, MBD1, CTCFL, CTCF, PCGF6, SPIB, POU2F2, EBF1, PAX5

Column: tpj201035x16.xls-Frequent_TFs_-_in_objects-M; tpj201035x16.xls-Frequent_TFs_-_in-M
Caption: Click here for additional data file
Genes (68): AHR, MSX1, E2F3, ZNF148, USF2, SMAD1, NR2E1, TBX2, IRF9, FOXO3, FOXF1, NR1H4, CREB1, NR2F6, VDR, SP1, DBP, HBP1, ZNF202, RXRA, KCNIP3, STAT5B, NR2F1, BHLHE41, NR0B2, FOXO1, ZNF350, ETS1, HES6, STAT3, E2F1, SIX5, PHTF1, PPARG, BPTF, NR1I2, ONECUT1, YY2, FOXK1, ONECUT3, MYC, CEBPZ, IRF6, FOXO4, OLIG2, REST, JUN, GMEB2, PURB, IRF5, USF1, HOXA10, NR5A2, CDX1, STAT5A, SP3, CTCF, RORA, HOXD9, PRDM16, SOX9, PPARA, HMGB2, HOXB4, CDX2, MITF, KLF7, ESRRB
